Paper: PMC12484495
Gene lists read by software from the paper's tables and supplementary files (Rummagene). Names were converted to human gene symbols, whatever the organism studied; row order is not kept.

Column: 12672_2025_3597_MOESM2_ESM.xls-Supplementary_Table_S1-Unnamed_1
Genes (342): NDUFS8 AKR1D1 MRPS34 SLC16A3 ATAD3A MTFMT PRORP DNM1L AMPD2 POLRMT PMPCB OBSCN MRPL3 PARK7 NDUFA12 HMGCL NDUFV1 MT-ND6 MYC NDUFS2 SLC25A26 LIPA ECHS1 NDUFC2 GTPBP3 COX6B1 PDSS2 CARS2 NDUFS4 SLC25A19 DLD NUBPL ISCA1 HAGH MT-CO2 MT-ND1 DARS2 NDUFAF1 SDHB MT-ATP6 RARS1 PNPO CPT2 CHCHD10 TCIRG1 GFM1 COQ9 MECR SPP1 SLC25A12 VPS13A SLC16A7 GAA MTO1 CDAN1 ZNFX1 ALDH4A1 HIF1A SYNJ1 PIEZO1 PDP1 NDUFA6 NDUFV2 AMPD1 SLC25A4 NDUFB3 STAT2 CFH SLC16A1 TSFM LYRM4 LARS2 RARS2 GATA1 PLA2G6 RHD PC NDUFA9 NDUFB8 KCNN4 PNKD UPB1 NDUFAF4 TWNK KARS1 LIPT1 SOD1 COX11 CFI COQ4 UQCRH HPDL COX5A TRAPPC12 POMT2 SLC25A3 SCO2 AARS2 SLC2A1 NDUFS3 SARS2 MT-ND3 SLC31A1 COX4I1 FOXRED1 UQCRC2 RB1 POLG2 TIGAR COX8A HMGCS2 PIK3CG DTYMK PLPBP SURF1 TUFM NDUFB10 TARS2 ATPAF2 MLIP ACAT2 NDUFS7 NDUFAF5 TRMT10C MECP2 GOT2 GLRX5 PIGA YARS2 SLC25A42 TMEM126B ATP5PO LYRM7 B4GAT1 SLC7A7 SLC4A1 OCRL RMND1 AGK ACTN3 LDHAL6A CAV3 NDUFS1 ACADM COX10 NSUN2 MPC1 SUCLA2 NDUFB11 TXN2 ALDOA MT-ND5 TIMMDC1 PYGL POMT1 MPV17 NDUFB9 GFM2 EMB HSD17B10 DAG1 PNPLA2 NADK2 NDUFB7 PET117 MRS2 SLC16A8 NDUFA13 PRSS12 COX20 FKRP CD46 UQCC3 HTRA2 TP53 CRAT NDUFS6 FASTKD2 SIL1 TET2 PNPLA8 CA5A SLC25A10 LETM1 MRPL44 HBB PITRM1 LYST COQ8A LPIN1 NDUFA10 RNASEH1 LDHAL6B RPS14 COX16 PEX2 AMPD3 NARS2 PER2 COL4A1 NDUFA8 KLF1 KIF23 IBA57 MDH2 HADHB FARS2 MRPS14 PFKFB2 MT-ND2 NFS1 NDUFAF6 LONP1 TK2 VARS2 SAT1 IRAK1 TMEM70 ABCG8 LDHB MRPS7 COXFA4 HS6ST2 PLEC NGLY1 MTRFR CLPB NFU1 POMK MT-ND4 MT-CO1 LDHC BCS1L CDK5 B3GALNT2 NDUFAF8 RXYLT1 UQCC2 PHKG2 YME1L1 SFXN4 PUS1 SLC39A8 KY NDUFA11 TRMU UQCRB SLC13A3 POMGNT1 TIMM50 GATA2 MRPS16 SERAC1 RHCE CALR NDUFAF3 WARS2 UQCRQ LDHD IFT56 HIBCH SQOR RHAG ISCU MTHFD1 CYP27A1 POMGNT2 HSPD1 SLC5A8 DNAJC19 ALDH6A1 LRPPRC MPL SCO1 PDSS1 TRMT5 SLC25A13 LIAS OGDH NAXD MVK ATP5F1A LIPT2 CBLIF POLG FLI1 NAXE CRPPA ACAT1 PFKM PPCS GYS2 MICOS13 FKTN MT-CO3 INPP5K PDHA1 PET100 STAT4 C1QBP COX14 NDUFAF2 FDX2 DGUOK TANGO2 SDHA MRPS2 MIPEP ACAD9 CYC1 RRM2B FBXL4 MRPS28 CHEK2 SLC19A1 YARS1 SLC5A12 GATD1 LDHA COG8 NDUFA1 STIM1 TIMM22 XK MRPS22 MRPL12 AIFM1 COX6A2 JAK2 TPK1 USB1 LARGE1 HLA-DRB1 COA8 PNPT1 SUCLG1 HMOX1 EARS2 PDHX NSUN3 DHFR ADAMTS13

Column: 12672_2025_3597_MOESM5_ESM.xls-Univariate_Cox_Results_OS-Table_S4_Intersection_analysis_identified_23_lactylation-related_genes
Genes (23): GYS2 CALR RMND1 LARS2 B3GALNT2 RB1 DNAJC19 NGLY1 RRM2B MT-ND3 NFS1 TIMMDC1 MRS2 LRPPRC CD46 HIF1A XK SPP1 NSUN3 NDUFC2 COL4A1 PNPO CFI
